Paper: PMC6158340
Gene lists read by software from the paper's tables and supplementary files (Rummagene). Names were converted to human gene symbols, whatever the organism studied; row order is not kept.

Column: fnins-12-00651.nxml--Gene
Caption: Table **3**  Published PSC lines carrying mutation for optic neuropathies and disease modeling studies/PSC-derived pathological models for optic neuropathiesOPTINEURINTBK1CYP1B1SIX6OPA1MT-ND6MT-ND4MT-ND1/MT-ND6CISD2
Genes (7): CISD2 CYP1B1 MT-ND4 MT-ND6 OPA1 SIX6 TBK1
